Paper: PMC7120770
Gene lists read by software from the paper's tables and supplementary files (Rummagene). Names were converted to human gene symbols, whatever the organism studied; row order is not kept.

Column: 978-1-4419-6382-6_Chapter_19.nxml--Gene
Caption: diseases caused by mutations in protease-coding genes (http://www.uniovi.es/degradome/) are linked to metallopeptidases (see Table **19.2**)  Human hereditary diseases of metallopeptidasesACEMMP13MMP2MMP20ADAMTS10ADAMTS13ADAMTS2ECE1KELMMEPHEXPEPDMBTPS2
Genes (13): PEPD, MMP2, PHEX, MMP20, MMP13, ADAMTS2, MME, MBTPS2, ADAMTS13, KEL, ACE, ECE1, ADAMTS10
